Gene lists read by software from the paper's tables and supplementary files (Rummagene). Names were converted to human gene symbols, whatever the organism studied; row order is not kept.

Genes (7): CD14, CD163, CD19, CD4, CD5, NCAM1, PTPRC
Column: mmc1.pdf-4-Marker

Genes (5): APC, CD14, CD86, CD8A, IL17A
Column: mmc1.pdf-6-Unnamed_8

Paper: PMC12270937
